Paper: PMC12500443
Gene lists read by software from the paper's tables and supplementary files (Rummagene). Names were converted to human gene symbols, whatever the organism studied; row order is not kept.

Column: fvets-12-1666462.nxml-Table_7-Item2
Genes (12): CD163, CLDN7, G6PC1, HNF4A, IGF1R, LDHA, MAP2K1, PCK1, PPARGC1A, SDCBP2, SLC27A2, TGFB2

Column: Table_1.DOCX-0-Names
Genes (17): CCL2, CD163, CLDN3, CLDN7, G6PC1, HNF4A, HPRT1, IGF1R, LDHA, MAP2K1, PCK1, PPARGC1A, PPIA, SDCBP2, SLC27A2, TBP, TGFB2
